Source: Rummagene, which extracts columns of genes from supplementary tables. Genes are given as human symbols even where the study used another organism, and not in the table's order.

Genes (7): ATP5PF F2 F3 F5 F7 F8 F9
Column: dddt-10-277.nxml--Liposomal_formulation; dddt-10-277.nxml--Formulation
Caption: results of particle size measurements for freshly prepared charged liposomal dispersions are shown in **Table 3**  Represents the average size, polydisersity index, and zeta potential of the prepared formulationsF1F2F3F4F5F6F7F8F9Gold nanoparticles

Paper: PMC4716745
